Paper: PMC11899955
Gene lists read by software from the paper's tables and supplementary files (Rummagene). Names were converted to human gene symbols, whatever the organism studied; row order is not kept.

Column: ijms-26-01877.nxml-Table_6-Gene_1
Genes (5): GAPDH, IL10, IL6, PTGES, PTGS2
